Paper: PMC7123852
Gene lists read by software from the paper's tables and supplementary files (Rummagene). Names were converted to human gene symbols, whatever the organism studied; row order is not kept.

Column: 978-3-030-01322-6_Chapter_9.nxml--Disease
Caption: syndrome type 2, Chediak-Higashi syndrome, and Hermansky-Pudlak syndrome type 2 (RAB27A, LYST, AP3B1; Table **9.3**)  Genetic causes of HLH and associated testsPRF1UNC13DSTX11STXBP2RAB27ALYSTSH2D1ABIRC4AP3B1
Genes (5): FHL2, FHL3, FHL5, STX11, XIAP
